Source: Rummagene, which extracts columns of genes from supplementary tables. Genes are given as human symbols even where the study used another organism, and not in the table's order.

Genes (177): NTHL1, RAD50, MSH3, MDC1, POLQ, FANCI, NUDT1, REV1, POLK, HELQ, GTF2H3, DCLRE1C, POLG, HLTF, TOPBP1, SLX1A, ERCC6, POLB, ERCC3, CCNH, GTF2H4, ERCC1, XRCC6, TP53BP1, MBD4, NBN, UBE2I, FBH1, POLH, ERCC5, XRCC1, USP1, XAB2, ENDOV, FANCM, DCLRE1A, UNG, GTF2H2, GEN1, PARP2, MGMT, RECQL5, ALKBH3, CHEK2, BRIP1, RRM2B, UBE2V2, ERCC8, OGG1, ALKBH2, LIG3, PER2, DUT, MSH6, DCLRE1B, WRN, XRCC2, BRCA1, RNF8, CDK7, TOP2A, XPC, MSH4, MSH2, RAD52, NEIL1, SPRTN, MSH5, DDB2, RNF168, MAD2L2, RAD54L, NHEJ1, REV3L, GTF2H5, RBBP8, RPA1, CLSPN, ATM, SLX4, ERCC2, PRKDC, RECQL, TP53, RAD9A, MLH1, FAN1, RDM1, EME1, PARP3, FANCD2, APLF, XRCC4, LIG1, NEIL3, TDG, PER1, RAD17, RIF1, WDR48, PNKP, DDB1, RECQL4, H2AX, RAD1, FEN1, FANCF, RAD18, ERCC4, RAD51D, UBE2N, PRPF19, FANCG, GTF2H1, ATRIP, POLI, PARP1, XRCC3, XPA, MPLKIP, PALB2, ATR, SMUG1, RPA3, CLK2, UBE2B, PMS2, RAD51C, FANCL, UVSSA, CHEK1, NABP2, PCNA, SHPRH, RPA2, RAD23A, MNAT1, RAD51B, RAD23B, FANCA, MRE11, MLH3, RAD54B, POLE, EME2, CHAF1A, APTX, MUS81, RNF4, SETMAR, MPG, MUTYH, HUS1, APEX1, RAD51, NEIL2, LIG4, EXO1, POLL, FANCE, TDP1, PMS1, SPO11, BLM, FAAP24, TDP2, FAAP20, MMS19, XRCC5, FANCC, TREX1, POLM, DMC1, POLN, FAAP100, POLD1, BRCA2
Column: bjc201650x6.xlsx-Sheet1-Gene; bjc201650x8.xlsx-Supplementary_Table_3-geneSymbol; bjc201650x9.xlsx-Case_Control_Gene-geneSymbol; bjc201650x10.xlsx-NCCN_MN_singleSNP-geneSymbol; bjc201650x10.xlsx-NCCN_MN_Gene-geneSymbol; and 2 more
Caption: Click here for additional data file

Paper: PMC5379914
